Paper: PMC11847539
Gene lists read by software from the paper's tables and supplementary files (Rummagene). Names were converted to human gene symbols, whatever the organism studied; row order is not kept.

Column: mmc1.pdf-2-Unnamed_0
Genes (37): ASS1 CXCL3 ATP8A2 ATG16L2 CD24 A2M CHST3 CAB39L BTNL3 AMIGO2 CYP27A1 CCDC149 AIM2 CXCR4 CYP3A7 ANKRD55 CXCL1 CALCOCO1 CAMKV ARL4C BCL6 AHSP CFB CLIC3 ABCC3 ANKRD35 CLU CLC CA1 ZFAND4 CRTC1 CDH23 CD84 ABCC6 ACVRL1 CALB1 CPZ

Column: mmc1.pdf-2-CYTH4
Genes (38): HGD HTR4 ID2 ITGA4 FCRLA GBP2 GCH1 FMO4 TMEM236 GDF1 IGFL2 ENTPD8 HSD11B1 GFPT2 HPGD HSD11B2 ENTPD1 GPR183 GSN IRF6 FAM47E IQCN EPB42 PABIR3 IL2RB DBNL ESR2 KALRN GIMAP2 FJX1 ECM1 EFHB DCBLD2 FRY IL10RA IKZF2 HRK ID3
